Paper: PMC10246500
Source: Rummagene, which extracts columns of genes from supplementary tables. Genes are given as human symbols even where the study used another organism, and not in the table's order.

Column: v1.xml-Table_1-Gene_Symbol
Genes (17): POLB, CDK7, TREX1, TOP3A, CCNH, PARP3, XPC, POLL, NEIL2, RAD51C, LIG3, ERCC1, RPA3, XAB2, MRE11, MSH2, XRCC4
